Paper: PMC6071997
Source: Rummagene, which extracts columns of genes from supplementary tables. Genes are given as human symbols even where the study used another organism, and not in the table's order.

Column: pone.0200996.s002.csv--Gene_Symbol
Caption: SNPs identified in our high depth sequencing study of the exome of 28 genes (**S1 Table**)  The initial screen of 28 genes from DNA extracted from the FFPE tumour samples of 32 women with HER2-positive breast cancer.(CSV)  Click here for additional data file
Genes (28): ATM, ATR, BABAM1, BABAM2, BARD1, BRCA1, BRCA2, BRCC3, EGFR, ERBB2, ERBB3, ERBB4, H2AX, LIG1, MDC1, MRE11, NBN, PALB2, POLA1, PTEN, RAD50, RAD51, RAD52, RAD54L, RBBP8, RNF8, TP53BP1, UBE2V2
